Paper: PMC7810836
Source: Rummagene, which extracts columns of genes from supplementary tables. Genes are given as human symbols even where the study used another organism, and not in the table's order.

Column: 41598_2021_Article_81060.nxml--Gene_name
Caption: populations cultured from adult PBMCs was assessed by RNA sequencing of the erythroblast stage (CD7**1**)  Up and down regulated genes in HbF/HbA expressing cells versus HbA only expressing cellsIGHMIGKCTHBS1MT-RNR1MT-RNR2ENGFCGRTPLXND1AHNAKS1PR4CHCHD10SRMFAM129BAPBB1IPKIAA0040PCSK9AC016773.1HBG2HBG1BGLT3HBBP1HBE1MT-ATP8TMEM233MTND4P12
Genes (17): HBE1, PLXND1, THBS1, MT-ATP8, HBG1, NIBAN2, ENG, AHNAK, APBB1IP, HBG2, PCSK9, S1PR4, KIAA0040, TMEM233, SRM, FCGRT, CHCHD10
